Paper: PMC11032610
Source: Rummagene, which extracts columns of genes from supplementary tables. Genes are given as human symbols even where the study used another organism, and not in the table's order.

Column: 13148_2024_1669_MOESM1_ESM.pdf-21-Unnamed_0
Genes (5): EDNRB, FMN2, MOS, TBXT, ZNF671
